Paper: PMC5587868 (part 1 of 2)
Source: Rummagene, which extracts columns of genes from supplementary tables. Genes are given as human symbols even where the study used another organism, and not in the table's order.

Column: mmc1.xlsx-IEF_proteoforms-Protein
Genes (2088): A1CF, AAMP, AATF, ABCB8, ABCD1, ABCD2, ABCD3, ABCE1, ABCF1, ABCF3, ABHD3, ABI1, ACAA1, ACACA, ACAD8, ACADM, ACADS, ACAT1, ACBD3, ACLY, ACOT1, ACOT2, ACOT7, ACOT9, ACOX1, ACSF2, ACSF3, ACSL3, ACSL4, ACSL5, ACSS2, ACSS3, ACTA2, ACTB, ACTL8, ACTN1, ACTN3, ACTN4, ACY1, ACYP1, ACYP2, ADAM12, ADAR, ADAT3, ADCY8, ADD1, ADGRV1, ADH4, ADH5, ADH6, ADK, ADPGK, ADRM1, AFMID, AFP, AGFG2, AGK, AGO4, AHCY, AHRR, AHSA1, AHSG, AIDA, AIF1L, AIFM1, AIFM2, AIMP1, AIMP2, AIP, AJUBA, AKAP8, AKAP9, AKR1C3, ALDH18A1, ALDH2, ALDH5A1, ALDOA, ALDOC, ALG13, ALG2, ALYREF, AMBP, AMN1, AMPD2, AMT, ANAPC16, ANKK1, ANXA11, ANXA2, ANXA3, ANXA4, ANXA5, ANXA6, ANXA7, AP1B1, AP1G1, AP1M1, AP2A1, AP2A2, AP2B1, AP2S1, AP3B1, AP3D1, AP3M1, AP3S1, APC, APEH, APEX1, API5, APMAP, APOA1, APOA2, APOB, APOC2, APOC3, APOE, APOH, APOL2, APOM, APOO, ARAP1, ARCN1, ARF3, ARF4, ARF5, ARF6, ARHGAP45, ARL1, ARL2, ARL3, ARL8B, ARMC1, ARMC6, ARPC2, ARPC3, ARPC4, ARPC5, ARRB1, ARSA, ARSB, ARSI, AS3MT, ASAH1, ASB9, ASCC1, ASF1A, ASGR1, ASGR2, ASH2L, ASNS, ASPG, ASPH, ATE1, ATG3, ATG4B, ATG5, ATL1, ATL3, ATP5ME, ATP5MG, ATP5MK, ATP5PD, ATP5PF, ATP5PO, ATP6V0A1, ATP6V1F, ATP9A, ATR, ATRIP, ATXN10, ATXN3, AVEN, AZGP1, B3GALT4, BABAM2, BACC1, BAG2, BAG4, BAG6, BANF1, BAX, BAZ2A, BCAM, BCAP31, BCAS2, BCAS3, BCAT1, BCCIP, BCL7C, BDH1, BDH2, BECN1, BICD1, BICD2, BID, BIRC5, BIVM, BLM, BLMH, BLVRB, BOLA2, BOP1, BPHL, BPNT1, BPNT2, BRCA2, BRCC3, BRD7, BRK1, BRPF1, BSDC1, BST2, BTAF1, BTBD2, BTBD3, BTF3, BUB3, BUD31, BZW1, C12orf57, C1QBP, C1RL, C4BPB, C6orf58, CAAP1, CAB39, CADM1, CALD1, CALR, CALU, CAND1, CAP1, CAP2, CAPG, CAPZB, CARF, CARM1, CASP3, CASP4, CASP6, CASP7, CASP8, CASS4, CBR1, CBR3, CBR4, CBS, CBX1, CBX3, CBX5, CCAR1, CCAR2, CCDC88A, CCDC88C, CCDC9, CCL22, CCN2, CCN6, CCS, CCT6A, CD151, CD2AP, CD2BP2, CD46, CD55, CD59, CD5L, CD99, CDC37, CDC42, CDC5L, CDC73, CDK1, CDK12, CDK13, CDK17, CDK2, CDK6, CDR2, CDRT4, CDV3, CDYL, CECR2, CELF1, CEMIP, CENPV, CEPT1, CETN2, CETN3, CFB, CFDP1, CHCHD4, CHD3, CHD4, CHDH, CHERP, CHID1, CHMP3, CHMP5, CHMP6, CHMP7, CHP1, CIAO1, CIAO2B, CIB1, CINP, CIRBP, CISD1, CISD2, CKAP4, CKAP5, CLIC1, CLIC3, CLIC4, CLIC6, CLINT1, CLNK, CLPB, CLPP, CLPX, CLTB, CLU, CLYBL, CMBL, CMC2, CMPK2, CMYA5, CNBP, CNDP2, CNN2, CNN3, CNNM3, CNNM4, CNOT2, CNOT7, CNOT8, CNPY2, CNPY3, CNPY4, CNTLN, COA3, COA6, COA7, COASY, COG3, COG4, COG5, COG6, COG7, COG8, COMT, COPA, COPB1, COPB2, COPE, COPG1, COPG2, COPRS, COPS4, COPS5, COPS6, COPS7A, COPS7B, COPS8, COPZ1, COQ3, COQ5, COQ6, COQ7, COQ8A, COQ9, COTL1, COX11, COX17, COX5A, COX5B, COX6C, COX7C, COX8A, CPAP, CPEB1, CPLX2, CPNE1, CPNE3, CPSF1, CPSF2, CPSF3, CPSF6, CPSF7, CPT1A, CPT1C, CPT2, CPVL, CRADD, CRK, CRLF3, CROCC, CRTAP, CRYL1, CSDE1, CSE1L, CSK, CSN2, CSN3, CSNK2B, CSRP1, CSTF1, CSTF2, CTBP1, CTBP2, CTDP1, CTH, CTIF, CTR9, CTSA, CUL2, CUL3, CUL4A, CUL4B, CUTA, CUTC, CWC15, CWF19L1, CYB5A, CYB5B, CYCS, CYFIP1, DAD1, DARS1, DAXX, DBF4, DBNL, DBR1, DCAF7, DCAF8, DCD, DCK, DCPS, DCTD, DCTN1, DCTN2, DCTN3, DCTN4, DCTN6, DCUN1D1, DCUN1D5, DCX, DCXR, DDAH1, DDAH2, DDB1, DDI2, DDIAS, DDOST, DDTL, DDX1, DDX17, DDX18, DDX21, DDX27, DDX3X, DDX3Y, DDX42, DDX46, DDX47, DDX5, DDX50, DDX54, DDX6, DECR1, DECR2, DEFA1, DEK, DENR, DERA, DESI1, DFFA, DHCR7, DHFR, DHRS1, DHRS2, DHRS4, DHRS7, DHX15, DHX9, DIS3, DKC1, DLD, DLG4, DMAC2L, DMD, DNAAF2, DNAJC19, DNAJC3, DNAJC7, DNAJC9, DNLZ, DNM1L, DNM2, DNPEP, DNPH1, DOHH, DOK2, DPH3, DPH5, DPM3, DPP3, DPP4, DPP9, DPY30, DQX1, DR1, DSC1, DSG1, DSG2, DTD1, DTD2, DUS3L, DUSP6, DUT, DYRK4, DYSF, E2F4, E2F5, EAPP, EBLN2, EBNA1BP2, ECH1, ECI1, ECI2, ECPAS, ECSIT, EDC3, EDC4, EDF1, EEA1, EEF1A1, EEF1B2, EEF1D, EEF1G, EEF2, EFHC1, EFHD2, EGLN1, EHD1, EIF1AY, EIF2A, EIF2D, EIF3A, EIF3B, EIF3D, EIF3E, EIF3F, EIF3G, EIF3H, EIF3I, EIF3J, EIF3K, EIF3L, EIF3M, EIPR1, ELAVL1, ELFN1, ELL, ELOB, ELOC, ELOF1, ELP1, ELP2, ELP3, ELP5, EMC1, EMC2, EMC7, EMC8, EMC9, EMD, EMG1, ENPP1, ENY2, EOMES, EPC1, EPDR1, EPHA2, EPHB3, EPHB4, EPN1, EPPK1, EPS15, ERAL1, ERAP1, ERCC1, ERCC4, ERH, ERI3, ERMP1, ERO1A, ERP29, ERP44, ESYT1, ETFA, ETFB, ETHE1, EWSR1, EXOC4, EXOC7, F11R, FABP1, FABP5, FAF1, FAHD1, FAM234A, FAM3C, FAS, FASTKD4, FAT3, FBLL1, FBN3, FBXO11, FBXO2, FBXO4, FBXO43, FBXO6, FDPS, FDX1, FEN1, FER, FEZ2, FGFR4, FHIT, FHL2, FHL3, FIS1, FKBP10, FKBP2, FKBP3, FKBP4, FKBP5, FKBP8, FKBP9, FLNA, FLNB, FLOT1, FMR1, FN1, FN3K, FNTA, FNTB, FOCAD, FRRS1, FSCN1, FSIP2, FSTL5, FTCD, FTO, FUBP1, FUBP3, FUS, FXN, FXR1, FXR2, FYN, FZD3, G3BP1, G3BP2, G6PD, GAA, GABPA, GAK, GALE, GALK1, GALK2, GALM, GALT, GAMT, GANAB, GAR1, GAS7, GATC, GATD1, GATD3, GBP3, GCAT, GCDH, GCFC2, GCHFR, GCN1, GCSH, GDF15, GFM1, GFOD2, GFPT1, GGCT, GGH, GGPS1, GGT1, GGT7, GHITM, GID8, GINS3, GINS4, GIPC1, GIPC2, GLDC, GLOD4, GLOD5, GLRX3, GLRX5, GMDS, GMFB, GMPPA, GMPPB, GMPR2, GNA11, GNA14, GNAI2, GNAI3, GNAL, GNAS, GNAT3, GNB1, GNL3, GNPNAT1, GNS, GOPC, GOSR1, GPC3, GPD1L, GPHN, GPKOW, GPN1, GPN2, GPT2, GPX1, GRB2, GREB1, GRHPR, GRIN1, GRIP1, GRIP2, GRM1, GRN, GRSF1, GRWD1, GSAP, GSDME, GSKIP, GSPT2, GSTA1, GSTK1, GSTM2, GSTM3, GSTO1, GSTT1, GSTZ1, GTF2B, GTF2I, GTPBP4, GUF1, H1-0, H1-10, H2AX, H2AZ1, H2AZ2, HACD3, HACL2, HADHA, HADHB, HAGH, HAUS4, HAUS5, HAUS7, HAUS8, HAX1, HBB, HBD, HBE1, HBG1, HBS1L, HCCS, HCFC1, HDAC1, HDAC2, HDDC2, HDDC3, HDGF, HDHD2, HDHD3, HEBP1, HEBP2, HELQ, HEXA, HEXB, HGD, HGH1, HGS, HIBCH, HINT1, HINT2, HINT3, HK2, HM13, HMGA1, HMGA2, HMGB1, HMGB2, HMGB3, HMGCL, HMOX1, HMOX2, HNF4A, HNMT, HNRNPC, HNRNPD, HNRNPF, HNRNPK, HNRNPL, HNRNPM, HNRNPR, HNRNPU, HOGA1, HOOK1, HOOK2, HPRT1, HSBP1, HSCB, HSD17B10, HSDL1, HSDL2, HSPA5, HSPA8, HSPA9, HSPB1, HTRA2, HTT, HYOU1, HYPK, IAH1, ICAM1, IDE, IDH3A, IDH3B, IDH3G, IDI1, IFI30, IFT140, IFT25, IFT54, IFT80, IGBP1, IGF2R, IGSF1, IKBIP, IL18, IL3RA, ILF2, ILF3, ILK, ILKAP, IMP3, IMPA1, IMPA2, INF2, INIP, INMT, INSM2, INTS11, IP6K2, IPO4, IPO5, IPO7, IRAG2, IRF3, IRGQ, ISCA2, ISCU, ISG15, ISOC1, ISOC2, IST1, ISY1, ISYNA1, ITGAL, ITGAM, ITIH2, ITPA, ITPR2, IVD, JAK3, JPH4, JPT1, KAT8, KCMF1, KCNQ5, KCTD5, KDM1A, KDM2B, KHK, KHSRP, KIF1B, KIF2C, KIF4B, KIF5A, KIF5B, KIF5C, KIFBP, KLC1, KLC4, KNTC1, KPLCE, KPNB1, KPRP, KTN1, KYAT3, LACTB, LAD1, LAGE3, LAMA5, LAMB1, LAMC1, LAMP1, LAMP2, LAP3, LASP1, LATS2, LBR, LCE3E, LCK, LCMT1, LDHA, LDHAL6A, LDHB, LDHD, LDLR, LEKR1, LEMD2, LETM1, LGMN, LHPP, LIMA1, LIMS1, LIN7A, LIN7C, LMAN1, LMAN2, LMNA, LMNB1, LMNB2, LMO7, LPP, LPXN, LRP1, LRP1B, LRRC1, LSM1, LSM12, LSM2, LSM3, LSM4, LSM6, LSM7, LSM8, LUC7L, LYAR, LYN, LYRM2, LYRM4, LZIC, MACF1, MAF1, MAGOHB, MAK16, MAML1, MANBA, MANF, MAP2, MAP4, MAP6, MARF1, MARK4, MAT2B, MATN3, MATR3, MAVS, MAX, MBD3, MBNL2, MBNL3, MCAT, MCCC1, MCCC2, MCFD2, MCM3, MCM4, MCM5, MCM6, MCM7, MCMBP, MCTS1, MDC1, MEA1, MECR, MED11, MED20, MED21, MED22, MED28, MED29, MED30, MEMO1, MESD, MFAP1, MFSD1, MGME1, MGST2, MIA3, MIEN1, MIER1, MIER3, MIF, MIPEP, MIS12, MKLN1, MKRN2, MLEC, MLF2, MLKL, MLST8, MMAB, MMP17, MMP7, MOB1B, MOB4, MOGS, MORC2, MOV10, MPC1, MPHOSPH10, MPI, MPZL1, MRE11, MRGBP, MRI1, MRM1, MRM3, MROH5, MRPL58, MRS2, MRTO4, MSH2, MSH6, MSI2, MT-ATP6, MT-ATP8, MT-CO2, MT-CYB, MT1B, MT1F, MT1G, MT1M, MT1X, MTA2, MTA3, MTAP, MTCH2, MTDH, MTF2, MTFP1, MTHFS, MTMR7, MTOR, MTPN, MTX1, MTX2, MUC16, MUCL1, MVP, MYCBP, MYD88, MYG1, MYH10, MYH11, MYH3, MYH9, MYL6, MYL6B, MYLK2, MYO1C, MYO1D, MYO9B, MYT1, MZT1, NAA10, NAA15, NAA20, NAA30, NAA40, NAA50, NACA, NACA2, NACC1, NAGK, NAMPT, NANP, NAP1L4, NASP, NAT10, NAT9, NAV2, NAV3, NCAM2, NCBP2, NCEH1, NCKAP1, NCOA5, NDE1, NDEL1, NDRG1, NDRG2, NDRG3, NDUFAF1, NDUFS7, NECTIN2, NEDD8, NEK10, NEK9, NENF, NEURL1, NFKB1, NFKBIA, NFKBIB, NFKBIE, NFRKB, NFS1, NFU1, NFX1, NFYB, NFYC, NHEJ1, NHP2, NID1, NIN, NIP7, NISCH, NIT1, NIT2, NLRP3, NME1, NME2, NMI, NMT1, NOC2L, NOL4L, NOLC1, NOM1, NOMO1, NOMO2, NONO, NOP2, NOP56, NOP58, NOSIP, NPC1, NPC2, NPLOC4, NPM1, NPM2, NPM3, NQO1, NQO2, NR1I3, NR4A1, NRBP1, NRF1, NSDHL, NSF, NSMCE4A, NSUN2, NSUN4, NT5C, NTAN1, NTMT1, NTPCR, NUB1, NUBP1, NUBP2, NUBPL, NUCB1, NUCB2, NUCKS1, NUDC, NUDT16L1, NUDT21, NUDT3, NUDT4, NUDT5, NUMA1, NUP35, NUP37, NUP43, NUP54, NUP62, NUP85, NUP88, NUP93, NUP98, NUSAP1, NUTF2, NXF1, NXN, NXT1, NXT2, OARD1, OAT, OCRL, OGA, OGDHL, OGFR, OLA1, OMD, OPA1, OPTN, OR4E2, OR8K3, ORM1, OS9, OSBP, OSGEP, OSTC, OSTF1, OTOG, OTOL1, OTUB1, OVCA2, OXA1L, OXR1, OXSM, OXSR1, P3H1, P3H4, P4HA1, P4HA2, P4HB, PA2G4, PAAF1, PABPC1, PABPC3, PABPC4, PABPN1, PAF1, PAFAH1B1, PAIP1, PAK2, PANK4, PARD6B, PARK7, PARN, PARP1, PARP3, PARVB, PAWR, PAXX, PBDC1, PBK, PBRM1, PCBP1, PCBP2, PCBP3, PCCA, PCCB, PCGF5, PCGF6, PCLO, PCM1, PCNA, PCNP, PCYT1B, PDCD11, PDCD4, PDCD5, PDCD6, PDCL3, PDE12, PDE4D, PDE6D, PDE9A, PDGFB, PDIA3, PDIA4, PDIA5, PDIA6, PDK1, PDP1, PDP2, PDPR, PDRG1, PDXK, PDZD8, PEA15, PEAK1, PEBP1, PECR, PEF1, PEG10, PEG3, PELO, PELP1, PEPC, PEPD, PEX12, PEX14, PEX19, PEX5, PFDN1, PFDN2, PFDN4, PFDN5, PFDN6, PGAM1, PGAM2, PGAM4, PGAM5, PGBD1, PGK1, PGK2, PGM1, PGM2, PGM3, PGP, PGPEP1, PHAX, PHB1, PHB2, PHF20, PHF5A, PHGDH, PHPT1, PIMREG, PIN1, PIN4, PIP, PKP2, PLCG2, PLCH1, PLD3, PLEC, PLIN2, PLIN3, PLOD1, PLOD2, PLOD3, PLPBP, PLRG1, PLS1, PMF1, PMM1, PMM2, PMPCB, PMVK, PNKD, PNKP, PNO1, PNPO, PNPT1, POLDIP3, POLR1C, POLR1D, POLR2C, POLR2D, POLR2G, POLR2I, POLR2J, POLR3E, POLR3F, POLR3G, POLR3H, PON2, POTEE, POTEF, POTEJ, PPCS, PPIA, PPIB, PPID, PPIE, PPIF, PPIH, PPIL1, PPIL3, PPIL4, PPM1A, PPM1F, PPM1G, PPM1H, PPME1, PPOX, PPP1CA, PPP1CB, PPP1R12A, PPP1R12B, PPP1R2, PPP1R3A, PPP2R1A, PPP4C, PPP4R1, PPP4R2, PPP5C, PPT1, PPT2, PQBP1, PRC1, PRDM2, PRDM8, PRDX1, PRDX2, PRDX3, PRDX4, PRDX5, PRDX6, PREB, PREX1, PREX2, PRG4, PRKDC, PRKRA, PRMT1, PRND, PROM2, PRPF19, PRPF31, PRPS1, PRPS1L1, PRPS2, PRR4, PRRC1, PSIP1, PSMD1, PSMD2, PSMD3, PSMD4, PSMD5, PSMD6, PSMD7, PSMD8, PSMD9, PSME1, PSME2, PSME3, PSMF1, PSMG1, PSMG2, PSPC1, PTAR1, PTBP1, PTBP3, PTCD3, PTER, PTGES2, PTGR2, PTGR3, PTH2, PTK7, PTMA, PTMS, PTPA, PTPRK, PTS, PUDP, PUF60, PURA, PURB, PUS7, PVR, PWP1, PXDC1, PYCR2, PYGB, PYGL, PYGM, PYHIN1, PYM1, QDPR, QKI, RAB10, RAB12, RAB14, RAB18, RAB1A, RAB1B, RAB21, RAB26, RAB2A, RAB2B, RAB35, RAB3B, RAB4A, RAB5A, RAB5B, RAB5C, RAB6A, RAB7A, RAB8A, RABL3, RABL6, RAC1, RAC2, RAC3, RAD1, RAD21, RAD50, RAE1, RALA, RALY, RALYL, RAN, RANGRF, RAP1A, RAP1B, RAP1GDS1, RAP2B, RAP2C, RB1CC1, RBBP4, RBBP5, RBBP7, RBBP9, RBCK1, RBKS, RBL1, RBM14, RBM15, RBM17, RBM25, RBM3, RBM39, RBM4, RBM43, RBM4B, RBM6, RBM8A, RBMX, RBP2, RBPMS, RBX1, RC3H2, RCC1, RCC2, RCN1, RCN2, RDH13, REEP5, REEP6, RFC2, RFC3, RFC4, RFC5, RGN, RGS11, RHEB, RHOA, RHOB, RHOC, RHOT2, RIDA, RIF1, RING1, RINT1, RIPPLY3, RMDN3, RNF17, RNF31, RNFT2, RNPS1, RO60, ROCK2, ROMO1, RP1L1, RPAP3, RPE, RPEL1, RPGR, RPIA, RPL14, RPN1, RPN2, RPP38, RPP40, RPS19BP1, RRAGC, RRAS2, RRBP1, RRM1, RRP1, RRP12, RRP15, RRS1, RSF1, RSU1, RTCB, RTEL1, RTN3, RTN4, RUFY2, RUVBL1, RWDD1, RWDD4, RYR3, S100A6, S100P, SACS, SAE1, SAFB, SAFB2, SAMD1, SAMM50, SAP18, SAR1A, SAR1B, SARDH, SARNP, SART3, SAT2, SBDS, SBF1, SBSN, SCFD1, SCGN, SCLT1, SCLY, SCN2A, SCO1, SCO2, SCOC, SCP2, SCPEP1, SCRN1, SCRN2, SCYL1, SDE2, SDHA, SDHB, SEC13, SEC62, SEC63, SELENOF, SENP8, SEPHS2, SEPTIN7, SEPTIN8, SEPTIN9, SERPINA1, SERPINA3, SERPINE1, SET, SETX, SF3A1, SF3A2, SF3A3, SF3B1, SF3B2, SF3B3, SF3B4, SF3B5, SF3B6, SFPQ, SFRP4, SFXN1, SFXN3, SGSM2, SGTA, SGTB, SHPK, SHPRH, SIAE, SIL1, SIN3A, SKIC2, SKIC8, SKIL, SKP1, SLC25A10, SLC25A15, SLC25A27, SLIRP, SLK, SMAP1, SMARCB1, SMC1A, SMC2, SMC3, SMC6, SMDT1, SMG1, SMNDC1, SMPDL3A, SMU1, SMYD5, SND1, SNF8, SNRPA, SNRPD1, SNRPD2, SNRPD3, SNTB1, SNTB2, SNW1, SNX1, SNX12, SNX19, SNX2, SNX3, SNX30, SNX4, SNX5, SNX6, SNX7, SNX8, SNX9, SON, SP100, SP140, SPAG1, SPAG9, SPART, SPC24, SPCS2, SPCS3, SPG21, SPIN1, SPRY4, SPTA1, SPTBN1, SRC, SRP14, SRP19, SRP54, SRP68, SRP72, SRPK1, SRPK2, SRPK3, SRPRA, SRPRB, SRRM1, SRRM2, SRRT, SRSF1, SRSF2, SRSF3, SRSF4, SRSF5, SRSF6, SRSF7, SRSF8, SRSF9, SSBP1, SSRP1, SSU72, ST6GAL2, STAG3, STAM, STAT3, STAU1, STIL, STIM1, STIP1, STK24, STK26, STK39, STK4, STMN1, STMN2, STOM, STRAP, STRBP, STRN, STRN3, STT3A, STT3B, STUB1, STX12, STX1A, STX7, STYX, SUGP2, SUGT1, SULT1A1, SULT1C2, SULT2A1, SUMF1, SUMF2, SUMO1, SUMO2, SUMO3, SUMO4, SUN2, SUOX, SUPT4H1, SUPT5H, SUPT6H, SURF1, SURF4, SURF6, SV2B, SYAP1, SYK, SYNC, SYNE1, SYNE2, SYNM, SYNRG, SYPL1, SYT10, SYTL2, SYTL5, TAB1, TACC1, TACC2, TACO1, TAOK3, TARBP2, TAS2R31, TBCA, TBCB, TBCC, TBCE, TBL2, TBL3, TBX10, TCEA1, TCEA2, TDRD12, TDRD3, TDRP, TEC, TECR, TENM3, TERT, TES, TESC, TEX15, TFAM, TFAP2E, TFB1M, TFE3, TFG, TFRC, TGM2, THOC2, THOC3, THOC5, THOC6, THOC7, THOP1, THRB, THSD4, THTPA, THYN1, TIA1, TIAL1, TIAM2, TIGAR, TIMM10, TIMM13, TIMM22, TIMM44, TIMM50, TIMM8B, TIMM9, TIPRL, TJP2, TKT, TKTL2, TLE5, TLN1, TMA16, TMCO1, TMED1, TMED2, TMED3, TMED4, TMED5, TMED7, TMED8, TMED9, TMEM67, TMF1, TMOD3, TMX1, TNMD, TNPO1, TNPO2, TNPO3, TNS3, TOM1, TOMM20, TOMM22, TOMM34, TOMM40, TOMM6, TONSL, TOP1, TOP2A, TOP2B, TOP3B, TOX3, TOX4, TPD52, TPD52L2, TPH2, TPM1, TPM2, TPM3, TPM4, TPMT, TPP1, TPP2, TPR, TPRKB, TPST2, TPT1, TRA2A, TRA2B, TRABD, TRAP1, TRAPPC14, TRIM21, TRIM25, TRIM28, TRIM5, TRIP10, TRIP12, TRIP6, TRMT1L, TRMT61A, TRNT1, TRUB1, TSFM, TSHZ3, TSLIG1, TSN, TSNAX, TSR1, TSR2, TSSC4, TSSK3, TTC1, TTC19, TTC24, TTC33, TTC38, TTC4, TTC5, TTC9C, TUBG2, TUFM, TWF1, TWF2, TXNL1, TXNRD1, TXNRD2, TYRP1, U2AF1, U2AF2, U2SURP, UAP1, UBA1, UBA3, UBA5, UBA6, UBAC1, UBE2A, UBE2H, UBE2I, UBE2K, UBE2M, UBE2N, UBE2O, UBE2Z, UBFD1, UBL4A, UBL5, UBL7, UBQLN2, UBR4, UBR7, UBTF, UBXN1, UBXN4, UBXN7, UCHL3, UCHL5, UEVLD, UFC1, UFD1, UFL1, UGDH, UMPS, UPF1, UQCC2, UQCC3, UQCR10, UQCRB, UQCRC1, UQCRC2, UQCRH, UQCRQ, URM1, USF2, USO1, USP9X, USPL1, UTP18, UTP3, UXT, VAC14, VAMP3, VAPA, VAPB, VASP, VAT1, VAV2, VBP1, VCAM1, VDAC1, VDAC2, VDAC3, VMA21, VPS25, VPS28, VPS29, VPS35, VPS36, VPS4A, VPS4B, VSX2, VTA1, VWA3B, VWDE, VWF, WASF2, WBP2, WDFY1, WDFY4, WDR1, WDR12, WDR17, WDR18, WDR26, WDR3, WDR4, WDR41, WDR46, WDR5, WDR55, WDR74, WDR77, WDR82, WDR83, WDR87, WFS1, WHAMM, WHRN, WNK2, WNT2, WWC3, XIRP1, XPO1, XPO5, XPOT, XRCC1, XRCC4, XRCC5, XRCC6, XRN2, XYLB, YAP1, YLPM1, YPEL5, ZC3HC1, ZFAT, ZFPL1, ZFR, ZFY, ZGPAT, ZNG1F, ZPR1, ZYX

Column: mmc1.xlsx-IEF_genes-Protein
Genes (2082): A1CF, AAMP, AATF, ABCB8, ABCD1, ABCD2, ABCD3, ABCE1, ABCF1, ABCF3, ABHD3, ABI1, ACAA1, ACACA, ACAD8, ACADM, ACADS, ACAT1, ACBD3, ACLY, ACOT1, ACOT2, ACOT7, ACOT9, ACOX1, ACSF2, ACSF3, ACSL3, ACSL4, ACSL5, ACSS2, ACSS3, ACTA2, ACTB, ACTC1, ACTL8, ACTN1, ACTN3, ACTN4, ACY1, ACYP1, ACYP2, ADAM12, ADAR, ADAT3, ADCY8, ADD1, ADGRV1, ADH4, ADH5, ADH6, ADK, ADPGK, ADRM1, AFMID, AFP, AGFG2, AGK, AGO4, AHCY, AHRR, AHSA1, AHSG, AIDA, AIF1L, AIFM1, AIFM2, AIMP1, AIMP2, AIP, AJUBA, AKAP8, AKAP9, AKR1C3, ALDH18A1, ALDH2, ALDH5A1, ALDOA, ALDOC, ALG13, ALG2, ALYREF, AMBP, AMN1, AMPD2, AMT, ANAPC16, ANKK1, ANXA11, ANXA2, ANXA3, ANXA4, ANXA5, ANXA6, ANXA7, AP1B1, AP1G1, AP1M1, AP2A1, AP2A2, AP2B1, AP2S1, AP3B1, AP3D1, AP3M1, AP3S1, APC, APEH, APEX1, API5, APMAP, APOA1, APOA2, APOB, APOC2, APOC3, APOE, APOH, APOL2, APOM, APOO, ARAP1, ARCN1, ARF3, ARF4, ARF5, ARF6, ARHGAP45, ARL1, ARL2, ARL3, ARL8B, ARMC1, ARMC6, ARPC2, ARPC3, ARPC4, ARPC5, ARRB1, ARSA, ARSB, ARSI, AS3MT, ASAH1, ASB9, ASCC1, ASF1A, ASGR1, ASGR2, ASH2L, ASNS, ASPG, ASPH, ATE1, ATG3, ATG4B, ATG5, ATL1, ATL3, ATP5ME, ATP5MG, ATP5MK, ATP5PD, ATP5PF, ATP5PO, ATP6V0A1, ATP6V1F, ATP9A, ATR, ATRIP, ATXN10, ATXN3, AVEN, AZGP1, B3GALT4, BABAM2, BACC1, BAG2, BAG4, BAG6, BANF1, BAX, BAZ2A, BCAM, BCAP31, BCAS2, BCAS3, BCAT1, BCCIP, BCL7C, BDH1, BDH2, BICD1, BICD2, BID, BIRC5, BIVM, BLM, BLMH, BLVRB, BOLA2, BOP1, BPHL, BPNT1, BPNT2, BRCA2, BRCC3, BRD7, BRK1, BRPF1, BSDC1, BST2, BTAF1, BTBD2, BTBD3, BTF3, BUB3, BUD31, BZW1, C12orf57, C1QBP, C1RL, C4BPB, C6orf58, CAAP1, CAB39, CADM1, CALD1, CALR, CALU, CAND1, CAP1, CAP2, CAPG, CAPZB, CARF, CARM1, CASP3, CASP4, CASP6, CASP7, CASP8, CASS4, CBR1, CBR3, CBR4, CBS, CBX1, CBX3, CBX5, CCAR1, CCAR2, CCDC88A, CCDC88C, CCDC9, CCL22, CCN2, CCN6, CCS, CCT6A, CD151, CD2AP, CD2BP2, CD46, CD55, CD59, CD5L, CD99, CDC37, CDC42, CDC5L, CDC73, CDK1, CDK12, CDK13, CDK17, CDK2, CDK6, CDR2, CDRT4, CDV3, CDYL, CECR2, CELF1, CEMIP, CENPV, CEPT1, CETN2, CETN3, CFB, CFDP1, CHCHD4, CHD3, CHD4, CHDH, CHERP, CHID1, CHMP3, CHMP5, CHMP6, CHMP7, CHP1, CIAO1, CIAO2B, CIB1, CINP, CIRBP, CISD1, CISD2, CKAP4, CKAP5, CLIC1, CLIC3, CLIC4, CLIC6, CLINT1, CLNK, CLPB, CLPP, CLPX, CLTB, CLU, CLYBL, CMBL, CMC2, CMPK2, CMYA5, CNBP, CNDP2, CNN2, CNN3, CNNM3, CNNM4, CNOT2, CNOT7, CNOT8, CNPY3, CNPY4, CNTLN, COA3, COA6, COA7, COASY, COG3, COG4, COG5, COG6, COG7, COG8, COMT, COPA, COPB1, COPB2, COPE, COPG1, COPG2, COPRS, COPS4, COPS5, COPS6, COPS7A, COPS7B, COPS8, COPZ1, COQ3, COQ5, COQ6, COQ7, COQ8A, COQ9, COTL1, COX11, COX17, COX5A, COX5B, COX6C, COX7C, COX8A, CPAP, CPEB1, CPLX2, CPNE1, CPNE3, CPSF1, CPSF2, CPSF3, CPSF6, CPSF7, CPT1A, CPT1C, CPT2, CPVL, CRADD, CRK, CRLF3, CROCC, CRTAP, CRYL1, CSDE1, CSE1L, CSK, CSN2, CSN3, CSNK2B, CSRP1, CSTF1, CSTF2, CTBP1, CTBP2, CTDP1, CTH, CTIF, CTR9, CTSA, CUL2, CUL3, CUL4A, CUL4B, CUTA, CUTC, CWC15, CWF19L1, CYB561D1, CYB5A, CYB5B, CYCS, CYFIP1, DAD1, DARS1, DAXX, DBF4, DBNL, DBR1, DCAF7, DCAF8, DCD, DCK, DCPS, DCTD, DCTN1, DCTN2, DCTN3, DCTN4, DCTN6, DCUN1D1, DCUN1D5, DCX, DCXR, DDAH1, DDAH2, DDB1, DDI2, DDIAS, DDOST, DDTL, DDX1, DDX17, DDX18, DDX21, DDX27, DDX3X, DDX3Y, DDX42, DDX46, DDX47, DDX5, DDX50, DDX54, DDX6, DECR1, DECR2, DEFA1, DEK, DENR, DERA, DESI1, DFFA, DHCR7, DHFR, DHRS1, DHRS2, DHRS4, DHRS7, DHX15, DHX9, DIS3, DKC1, DLD, DLG4, DMAC2L, DMD, DNAAF2, DNAJC19, DNAJC3, DNAJC7, DNAJC9, DNLZ, DNM1L, DNM2, DNPEP, DNPH1, DOHH, DOK2, DPH3, DPH5, DPM3, DPP3, DPP4, DPP9, DPY30, DQX1, DR1, DSC1, DSG1, DSG2, DTD1, DTD2, DUS3L, DUSP6, DUT, DYRK4, DYSF, E2F4, E2F5, EAPP, EBLN2, EBNA1BP2, ECH1, ECI1, ECI2, ECPAS, ECSIT, EDC3, EDC4, EDF1, EEA1, EEF1A1, EEF1B2, EEF1D, EEF1G, EEF2, EFHC1, EFHD2, EGLN1, EHD1, EIF1AY, EIF2A, EIF2D, EIF3A, EIF3B, EIF3D, EIF3E, EIF3F, EIF3G, EIF3I, EIF3J, EIF3K, EIF3L, EIF3M, EIPR1, ELAVL1, ELFN1, ELL, ELOB, ELOC, ELP1, ELP2, ELP3, ELP5, EMC1, EMC2, EMC8, EMC9, EMD, EMG1, ENPP1, ENY2, EOMES, EPC1, EPDR1, EPHA2, EPHB3, EPHB4, EPN1, EPPK1, EPS15, ERAL1, ERAP1, ERCC1, ERCC4, ERH, ERI3, ERMP1, ERO1A, ERP29, ERP44, ESYT1, ETFA, ETFB, ETHE1, EWSR1, EXOC4, EXOC7, F11R, FABP1, FABP5, FAF1, FAHD1, FAM234A, FAM3C, FAS, FASTKD4, FAT3, FBLL1, FBN3, FBXO11, FBXO2, FBXO4, FBXO43, FBXO6, FDPS, FDX1, FEN1, FER, FEZ2, FGFR4, FHIT, FHL2, FHL3, FIS1, FKBP10, FKBP2, FKBP3, FKBP4, FKBP5, FKBP8, FKBP9, FLNA, FLNB, FLOT1, FMR1, FN1, FN3K, FNTA, FNTB, FOCAD, FRRS1, FSCN1, FSIP2, FSTL5, FTCD, FTO, FUBP1, FUBP3, FUS, FXN, FXR1, FXR2, FYN, FZD3, G3BP1, G3BP2, G6PD, GAA, GABPA, GAK, GALE, GALK1, GALK2, GALM, GALT, GAMT, GANAB, GAR1, GAS7, GATC, GATD1, GATD3, GBP3, GCAT, GCDH, GCFC2, GCHFR, GCN1, GCSH, GDF15, GFM1, GFOD2, GFPT1, GGCT, GGH, GGPS1, GGT1, GGT7, GHITM, GID8, GINS3, GINS4, GIPC1, GIPC2, GLDC, GLOD4, GLOD5, GLRX3, GLRX5, GMDS, GMFB, GMPPA, GMPPB, GMPR2, GNA11, GNA14, GNAI2, GNAI3, GNAL, GNAS, GNAT3, GNB1, GNL3, GNPNAT1, GNS, GOPC, GOSR1, GPC3, GPD1L, GPHN, GPKOW, GPN1, GPN2, GPT2, GPX1, GRB2, GREB1, GRHPR, GRIN1, GRIP1, GRIP2, GRM1, GRN, GRSF1, GRWD1, GSAP, GSDME, GSKIP, GSPT2, GSTA1, GSTK1, GSTM2, GSTM3, GSTO1, GSTT1, GSTZ1, GTF2B, GTF2I, GTPBP4, GUF1, H1-0, H1-10, H2AX, H2AZ1, H2AZ2, HACD3, HACL2, HADHA, HADHB, HAGH, HAUS4, HAUS5, HAUS7, HAUS8, HAX1, HBB, HBD, HBE1, HBG1, HBS1L, HCCS, HCFC1, HDAC1, HDAC2, HDDC2, HDDC3, HDGF, HDHD2, HDHD3, HEBP1, HEBP2, HELQ, HEXA, HEXB, HGD, HGH1, HGS, HIBCH, HINT1, HINT2, HINT3, HK2, HM13, HMGA1, HMGA2, HMGB1, HMGB2, HMGB3, HMGCL, HMOX1, HMOX2, HNF4A, HNMT, HNRNPC, HNRNPD, HNRNPF, HNRNPK, HNRNPL, HNRNPM, HNRNPR, HNRNPU, HOGA1, HOOK1, HOOK2, HPRT1, HSBP1, HSCB, HSD17B10, HSDL1, HSDL2, HSPA5, HSPA8, HSPA9, HSPB1, HTRA2, HTT, HYOU1, HYPK, IAH1, ICAM1, IDE, IDH3A, IDH3B, IDH3G, IDI1, IFI30, IFT140, IFT25, IFT54, IFT80, IGBP1, IGF2R, IGSF1, IKBIP, IL18, IL3RA, ILF2, ILF3, ILK, ILKAP, IMP3, IMPA1, IMPA2, INF2, INIP, INMT, INSM2, INTS11, IP6K2, IPO4, IPO5, IPO7, IRAG2, IRF3, IRGQ, ISCA2, ISCU, ISG15, ISOC1, ISOC2, IST1, ISY1, ISYNA1, ITGAL, ITGAM, ITIH2, ITPA, ITPR2, IVD, JAK3, JPH4, JPT1, KAT8, KCMF1, KCNQ5, KCTD5, KDM1A, KDM2B, KHK, KHSRP, KIF1B, KIF2C, KIF4B, KIF5A, KIF5B, KIF5C, KIFBP, KLC1, KLC4, KNTC1, KPLCE, KPNB1, KPRP, KTN1, KYAT3, LACTB, LAD1, LAGE3, LAMA5, LAMB1, LAMC1, LAMP1, LAMP2, LAP3, LASP1, LATS2, LBR, LCE3E, LCK, LCMT1, LDHA, LDHAL6A, LDHB, LDHD, LDLR, LEKR1, LEMD2, LETM1, LGMN, LHPP, LIMA1, LIMS1, LIN7A, LIN7C, LMAN1, LMAN2, LMNA, LMNB1, LMNB2, LMO7, LPP, LPXN, LRP1, LRP1B, LRRC1, LSM1, LSM12, LSM2, LSM3, LSM4, LSM6, LSM7, LSM8, LUC7L, LYAR, LYN, LYRM2, LYRM4, LZIC, MACF1, MAF1, MAGOHB, MAK16, MAML1, MANBA, MANF, MAP2, MAP4, MAP6, MARF1, MARK4, MAT2B, MATN3, MATR3, MAVS, MAX, MBD3, MBNL2, MBNL3, MCAT, MCCC1, MCCC2, MCFD2, MCM3, MCM4, MCM5, MCM6, MCM7, MCMBP, MCTS1, MDC1, MEA1, MECR, MED11, MED20, MED21, MED22, MED28, MED29, MED30, MEMO1, MESD, MFAP1, MFSD1, MGME1, MGST2, MIA3, MIEN1, MIER1, MIER3, MIF, MIPEP, MIS12, MKLN1, MKRN2, MLEC, MLF2, MLKL, MLST8, MMAB, MMP17, MMP7, MOB1B, MOB4, MOGS, MORC2, MOV10, MPC1, MPHOSPH10, MPI, MPZL1, MRE11, MRGBP, MRI1, MRM1, MRM3, MROH5, MRPL58, MRS2, MRTO4, MSH2, MSH6, MSI2, MT-ATP6, MT-ATP8, MT-CO2, MT-CYB, MT1B, MT1F, MT1G, MT1M, MT1X, MTA2, MTA3, MTAP, MTCH2, MTDH, MTF2, MTFP1, MTHFS, MTMR7, MTOR, MTPN, MTX1, MTX2, MUC16, MUCL1, MVP, MYCBP, MYD88, MYG1, MYH10, MYH11, MYH3, MYH9, MYL6, MYL6B, MYLK2, MYO1C, MYO1D, MYO9B, MYT1, MZT1, NAA10, NAA15, NAA20, NAA30, NAA40, NAA50, NACA, NACA2, NACC1, NAGK, NAMPT, NANP, NAP1L4, NASP, NAT10, NAT9, NAV2, NAV3, NCAM2, NCBP2, NCEH1, NCKAP1, NCOA5, NDE1, NDEL1, NDRG1, NDRG2, NDRG3, NDUFAF1, NDUFS7, NECTIN2, NEDD8, NEK10, NEK9, NENF, NEURL1, NFKB1, NFKBIA, NFKBIB, NFKBIE, NFRKB, NFS1, NFU1, NFX1, NFYB, NFYC, NHEJ1, NHP2, NID1, NIN, NIP7, NISCH, NIT1, NIT2, NLRP3, NME1, NME2, NMI, NMT1, NOC2L, NOL4L, NOLC1, NOM1, NOMO1, NOMO2, NONO, NOP2, NOP56, NOP58, NOSIP, NPC1, NPC2, NPLOC4, NPM1, NPM2, NPM3, NQO1, NQO2, NR1I3, NR4A1, NRBP1, NRF1, NSDHL, NSF, NSMCE4A, NSUN2, NSUN4, NT5C, NTAN1, NTMT1, NTPCR, NUB1, NUBP1, NUBP2, NUBPL, NUCB1, NUCB2, NUCKS1, NUDC, NUDT16L1, NUDT21, NUDT3, NUDT4, NUDT5, NUMA1, NUP35, NUP37, NUP43, NUP54, NUP62, NUP85, NUP88, NUP93, NUP98, NUSAP1, NUTF2, NXF1, NXN, NXT1, NXT2, OARD1, OAT, OCRL, OGA, OGDHL, OGFR, OLA1, OMD, OPA1, OPTN, OR4E2, OR8K3, ORM1, OS9, OSBP, OSGEP, OSTC, OSTF1, OTOG, OTOL1, OTUB1, OVCA2, OXA1L, OXR1, OXSM, OXSR1, P3H1, P3H4, P4HA1, P4HA2, P4HB, PA2G4, PAAF1, PABPC1, PABPC3, PABPC4, PABPN1, PAF1, PAFAH1B1, PAIP1, PAK2, PANK4, PARD6B, PARK7, PARN, PARP1, PARP3, PARVB, PAWR, PAXX, PBDC1, PBK, PBRM1, PCBP1, PCBP2, PCBP3, PCCA, PCCB, PCGF5, PCGF6, PCLO, PCM1, PCNA, PCNP, PCYT1B, PDCD11, PDCD4, PDCD5, PDCD6, PDCL3, PDE12, PDE4D, PDE6D, PDE9A, PDGFB, PDIA3, PDIA4, PDIA5, PDIA6, PDK1, PDP1, PDP2, PDPR, PDRG1, PDXK, PDZD8, PEA15, PEAK1, PEBP1, PECR, PEF1, PEG10, PEG3, PELO, PELP1, PEPC, PEPD, PEX12, PEX14, PEX19, PEX5, PFDN1, PFDN2, PFDN4, PFDN5, PFDN6, PGAM1, PGAM2, PGAM4, PGAM5, PGBD1, PGK1, PGK2, PGM1, PGM2, PGM3, PGP, PGPEP1, PHAX, PHB1, PHF20, PHF5A, PHGDH, PHPT1, PIMREG, PIN1, PIN4, PIP, PKP2, PLCG2, PLCH1, PLD3, PLEC, PLIN2, PLIN3, PLOD1, PLOD2, PLOD3, PLPBP, PLRG1, PLS1, PMF1, PMM1, PMM2, PMPCB, PMVK, PNKD, PNKP, PNO1, PNPO, PNPT1, POLDIP3, POLR1C, POLR1D, POLR2C, POLR2D, POLR2G, POLR2I, POLR2J, POLR3E, POLR3F, POLR3G, POLR3H, PON2, POTEE, POTEF, POTEJ, PPCS, PPIA, PPIB, PPID, PPIE, PPIF, PPIH, PPIL1, PPIL3, PPIL4, PPM1A, PPM1F, PPM1G, PPM1H, PPME1, PPOX, PPP1CA, PPP1CB, PPP1R12A, PPP1R12B, PPP1R2, PPP1R3A, PPP2R1A, PPP4C, PPP4R1, PPP4R2, PPP5C, PPT1, PPT2, PQBP1, PRC1, PRDM2, PRDM8, PRDX1, PRDX2, PRDX3, PRDX4, PRDX5, PRDX6, PREB, PREX1, PREX2, PRG4, PRKDC, PRKRA, PRMT1, PRND, PROM2, PRPF19, PRPF31, PRPS1, PRPS1L1, PRPS2, PRR4, PRRC1, PSIP1, PSMD1, PSMD2, PSMD3, PSMD4, PSMD5, PSMD6, PSMD7, PSMD8, PSMD9, PSME1, PSME2, PSME3, PSMF1, PSMG1, PSMG2, PSPC1, PTAR1, PTBP1, PTBP3, PTCD3, PTER, PTGES2, PTGR2, PTGR3, PTH2, PTK7, PTMA, PTMS, PTPA, PTPRK, PTS, PUDP, PUF60, PURA, PURB, PUS7, PVR, PWP1, PXDC1, PYCR2, PYGB, PYGL, PYGM, PYHIN1, PYM1, QDPR, QKI, RAB10, RAB12, RAB14, RAB18, RAB1A, RAB1B, RAB21, RAB26, RAB2A, RAB2B, RAB35, RAB3B, RAB4A, RAB5A, RAB5B, RAB5C, RAB6A, RAB7A, RAB8A, RABL3, RABL6, RAC1, RAC2, RAC3, RAD1, RAD21, RAD50, RAE1, RALA, RALY, RALYL, RAN, RANGRF, RAP1A, RAP1B, RAP1GDS1, RAP2B, RAP2C, RB1CC1, RBBP4, RBBP5, RBBP7, RBBP9, RBCK1, RBKS, RBL1, RBM14, RBM15, RBM17, RBM25, RBM3, RBM39, RBM4, RBM43, RBM4B, RBM6, RBM8A, RBMX, RBP2, RBPMS, RBX1, RC3H2, RCC1, RCC2, RCN1, RCN2, RDH13, REEP5, REEP6, RFC2, RFC3, RFC4, RFC5, RGN, RGS11, RHEB, RHOA, RHOB, RHOC, RHOT2, RIDA, RIF1, RING1, RINT1, RIPPLY3, RMDN3, RNF17, RNF31, RNFT2, RNPS1, RO60, ROCK2, ROMO1, RP1L1, RPAP3, RPE, RPEL1, RPGR, RPIA, RPL14, RPN1, RPN2, RPP38, RPP40, RPS19BP1, RRAS2, RRBP1, RRM1, RRP1, RRP12, RRP15, RRS1, RSF1, RSU1, RTCB, RTEL1, RTN3, RTN4, RUFY2, RUVBL1, RWDD1, RWDD4, RYR3, S100A6, S100P, SACS, SAE1, SAFB, SAFB2, SAMD1, SAMM50, SAP18, SAR1A, SAR1B, SARDH, SARNP, SART3, SAT2, SBDS, SBF1, SBSN, SCFD1, SCGN, SCLT1, SCLY, SCN2A, SCO1, SCO2, SCOC, SCP2, SCPEP1, SCRN1, SCRN2, SCYL1, SDE2, SDHA, SDHB, SEC13, SEC62, SEC63, SELENOF, SENP8, SEPHS2, SEPTIN7, SEPTIN8, SEPTIN9, SERPINA1, SERPINA3, SERPINE1, SET, SETX, SF3A1, SF3A2, SF3A3, SF3B1, SF3B2, SF3B3, SF3B4, SF3B5, SF3B6, SFPQ, SFRP4, SFXN1, SFXN3, SGSM2, SGTA, SGTB, SHPK, SHPRH, SIAE, SIL1, SIN3A, SKIC2, SKIC8, SKIL, SKP1, SLC25A10, SLC25A15, SLC25A27, SLIRP, SLK, SMAP1, SMARCB1, SMC1A, SMC2, SMC3, SMC6, SMDT1, SMG1, SMNDC1, SMPDL3A, SMU1, SMYD5, SND1, SNF8, SNRPA, SNRPD1, SNRPD2, SNRPD3, SNTB1, SNTB2, SNW1, SNX1, SNX12, SNX19, SNX2, SNX3, SNX30, SNX4, SNX5, SNX6, SNX7, SNX8, SNX9, SON, SP100, SP140, SPAG1, SPAG9, SPART, SPC24, SPCS2, SPCS3, SPG21, SPIN1, SPRY4, SPTA1, SPTBN1, SRC, SRP14, SRP19, SRP54, SRP68, SRP72, SRPK1, SRPK2, SRPK3, SRPRA, SRPRB, SRRM1, SRRM2, SRRT, SRSF1, SRSF2, SRSF3, SRSF4, SRSF5, SRSF6, SRSF7, SRSF8, SRSF9, SSBP1, SSRP1, SSU72, ST6GAL2, STAG3, STAM, STAT3, STAU1, STIL, STIM1, STIP1, STK24, STK26, STK39, STK4, STMN1, STMN2, STOM, STRAP, STRBP, STRN, STRN3, STT3A, STT3B, STUB1, STX12, STX1A, STX7, STYX, SUGP2, SUGT1, SULT1A1, SULT1C2, SULT2A1, SUMF1, SUMF2, SUMO1, SUMO2, SUMO3, SUMO4, SUN2, SUOX, SUPT4H1, SUPT5H, SUPT6H, SURF1, SURF4, SURF6, SV2B, SYAP1, SYK, SYNC, SYNE1, SYNE2, SYNM, SYNRG, SYPL1, SYT10, SYTL2, SYTL5, TAB1, TACC1, TACC2, TACO1, TAOK3, TARBP2, TAS2R31, TBCA, TBCB, TBCE, TBL2, TBL3, TBX10, TCEA1, TCEA2, TDRD12, TDRD3, TDRP, TEC, TECR, TENM3, TERT, TES, TESC, TEX15, TFAM, TFAP2E, TFB1M, TFE3, TFG, TFRC, TGM2, THOC2, THOC3, THOC5, THOC6, THOC7, THOP1, THRB, THSD4, THTPA, THYN1, TIA1, TIAL1, TIAM2, TIGAR, TIMM10, TIMM13, TIMM22, TIMM44, TIMM50, TIMM8B, TIMM9, TIPRL, TJP2, TKT, TKTL2, TLE5, TLN1, TMA16, TMCO1, TMED1, TMED2, TMED3, TMED4, TMED5, TMED7, TMED8, TMED9, TMEM67, TMF1, TMOD3, TMX1, TNMD, TNPO1, TNPO2, TNPO3, TNS3, TOM1, TOMM20, TOMM22, TOMM34, TOMM40, TOMM6, TONSL, TOP1, TOP2A, TOP2B, TOP3B, TOX3, TOX4, TPD52, TPD52L2, TPH2, TPM1, TPM2, TPM3, TPM4, TPMT, TPP1, TPP2, TPR, TPRKB, TPST2, TPT1, TRA2A, TRA2B, TRABD, TRAP1, TRAPPC14, TRIM21, TRIM25, TRIM28, TRIM5, TRIP10, TRIP12, TRIP6, TRMT1L, TRMT61A, TRNT1, TRUB1, TSFM, TSHZ3, TSLIG1, TSN, TSNAX, TSR1, TSR2, TSSC4, TSSK3, TTC1, TTC19, TTC24, TTC33, TTC38, TTC4, TTC5, TTC9C, TUBG2, TUFM, TWF1, TWF2, TXNL1, TXNRD1, TXNRD2, TYRP1, U2AF1, U2AF2, U2SURP, UAP1, UBA1, UBA3, UBA5, UBA6, UBAC1, UBE2A, UBE2H, UBE2I, UBE2K, UBE2M, UBE2N, UBE2O, UBE2Z, UBFD1, UBL4A, UBL5, UBL7, UBQLN2, UBR4, UBR7, UBTF, UBXN1, UBXN4, UBXN7, UCHL3, UCHL5, UEVLD, UFC1, UFD1, UFL1, UGDH, UMPS, UPF1, UQCC2, UQCC3, UQCR10, UQCRB, UQCRC1, UQCRC2, UQCRH, UQCRQ, URM1, USF2, USO1, USP9X, USPL1, UTP18, UTP3, UXT, VAC14, VAMP3, VAPA, VAPB, VASP, VAT1, VAV2, VBP1, VCAM1, VDAC1, VDAC2, VDAC3, VMA21, VPS25, VPS28, VPS29, VPS35, VPS36, VPS4A, VPS4B, VSX2, VTA1, VWA3B, VWDE, VWF, WASF2, WBP2, WDFY1, WDFY4, WDR1, WDR12, WDR17, WDR18, WDR26, WDR3, WDR4, WDR41, WDR46, WDR5, WDR55, WDR74, WDR77, WDR82, WDR83, WDR87, WFS1, WHAMM, WHRN, WNK2, WNT2, WWC3, XIRP1, XPO1, XPO5, XPOT, XRCC1, XRCC4, XRCC5, XRCC6, XRN2, XYLB, YAP1, YLPM1, YPEL5, ZC3HC1, ZFAT, ZFPL1, ZFR, ZFY, ZGPAT, ZNG1F, ZPR1, ZYX
